Paper: PMC11460208
Source: Rummagene, which extracts columns of genes from supplementary tables. Genes are given as human symbols even where the study used another organism, and not in the table's order.

Column: 13046_2024_3198_MOESM3_ESM.xlsx-Sheet1-Gene_Names
Genes (157): AATF, ACTBL2, ACTG1, ACTN4, AIF1L, AMMECR1L, ANXA2, APOBEC3F, ASF1B, ATAD2, ATP5PO, B3GALT6, BOP1, C10orf90, CASC3, CDC42, CDC73, CEP170, CNBP, CNOT9, CRKL, CSRP2, DAP3, DCAF7, DCTN6, DDOST, DGCR8, DHX38, DLX6, DNAJC9, DNMT1, DNMT3A, DOCK7, DPM1, DUSP11, EIF2S1, EIF3K, EMD, ENO2, FLNA, FMR1, FRG1, FYTTD1, GLYR1, GNAI3, GNAS, GNB1, GPC4, GTF3C4, GTPBP1, HDAC2, HDGFL2, HMG20A, HOXD13, IMP4, IQGAP1, JUP, KIF22, KIF23, KLHL12, LIN28B, LMO7, LRCH3, MCM3, MRE11, MRPL11, MRPL3, MRPL39, MRPS7, MSH6, MSI1, MSI2, MTHFD1, MYH10, MYL6, MYO1B, MYO1C, MYO6, NAA40, NDUFA10, NIFK, NKX2-5, NOC4L, NSD2, NSMCE1, NTHL1, NUBP1, PAK1IP1, PALM2AKAP2, PATJ, PBRM1, PGAM5, PHIP, PITX3, PNKP, PNO1, POLR2C, POLR3F, POT1, PPIE, PPP1CB, PPP1CC, PPP2R1B, PPP3CA, PRDX4, PRPF40A, PSIP1, QKI, RACGAP1, RBM10, RBM12B, RBM28, RFC4, RNF2, RPA2, RPF2, RPL18A, RPL19, RPL28, RPL34, RPL5, RPS11, RPS3, RPS5, RSL24D1, SCAF11, SIPA1, SKP1, SLC25A11, SMCHD1, SPECC1L, SPTAN1, SRPRB, SSBP1, SSR4, STARD13, TDRD3, TERF2IP, TFAM, THOC5, THOC7, TIMM50, TIPRL, TK1, TMEM33, TMOD3, TOP1, TOP2B, TPM4, TRIM26, TRIP12, TUBB3, UBTF, UTP14A, WDR87, YBX1, ZCCHC14
